Paper: PMC9097462
Source: Rummagene, which extracts columns of genes from supplementary tables. Genes are given as human symbols even where the study used another organism, and not in the table's order.

Column: medscimonit-28-e936355.nxml--Target_genes
Caption: RT-qPCR reactions were conducted on CFX 96™ Real-Time System (Solarbio, China) with SYBR Green. **Table 1**  Primer sequences of RT-qPCRIL-1βIL-6IL-10G-CSFTNF-αMIP-1αRANTESMCP-1VCAM-1ICAM-1E-selectinGAPDH
Genes (7): SELE, IL6, CCL5, GAPDH, IL10, ICAM1, CCL2
